Paper: PMC12289921 (part 11 of 13)
Source: Rummagene, which extracts columns of genes from supplementary tables. Genes are given as human symbols even where the study used another organism, and not in the table's order.

Column: 41467_2025_62099_MOESM5_ESM.xlsx-CC-220-Gene_Symbol
Genes (1236): HSPA4 PPIG HNRNPM RPS19 KNOP1 G3BP2 BANF1 CTSD ALDH7A1 EIF2S1 NLE1 RPL35A TSLIG3A ATP5F1B COG4 PLD3 CALM2 MAD2L1 AP2B1 EIF3F KPNA6 STAG2 FECH RBM39 NDUFAF3 RBBP4 STIP1 IK SUGP1 HK2 STAG1 PFDN2 RPL35 MTREX PPP6C SNX27 GAPDH YWHAE HNRNPK RPP38 VPS35 RPL34 CHERP MAGED2 EIF2B1 CNDP2 NSF AP3M1 MCM2 PRPS1 FASN HMGB2 EIF4G1 CLPB POLR1E NOL6 PCBP1 SNRPA PDE4C ALDH18A1 NOP58 DDX21 NCDN MCM6 DNAJC3 PFKP RPF2 XRCC5 DDX6 INA PSMA1 POLR2C NONO RPL11 CDC5L SKIC3 MYL6B HNRNPU SMARCC2 DCXR FMC1 TFB2M MCTS1 ZNF207 ZNF219 DIS3 PSPC1 SRRT DNAJA2 ZRANB2 GART POLDIP3 QARS1 MORF4L2 EIF3E PDHA1 FARSA RAB3GAP1 GCN1 GLUL RPS8 RPL4 THRAP3 MRPL19 PPP1CA GLO1 FLNC POLR2H AKR1B1 EIF4A3 MED20 PSME4 KDM4C FYTTD1 SKIC2 H2AZ2 GTF2I ELAVL2 RBM22 CSNK2A3 IDH2 PYM1 FXR1 THOC3 ZMYND8 GNE PSMA5 SAP18 DARS1 GPHN ASCC1 ARHGEF6 MCM7 RPL7 BCHE PAF1 C3 BCLAF1 AIMP1 TTC5 HSPA8 WDR77 SNRPD2 RPL17 PSMD3 EEF1D PNO1 UBR1 MAP4K5 ACTR1A MRPS31 MCM5 UMPS MDK PRMT5 MYBBP1A SFPQ MTA1 ARRB2 CTNNA1 DRG1 CORO1C LARP4 KPNB1 ATP5F1C PRSS3 RAN DNAJA3 GIT1 ATIC DLST PGAM1 POLR3E ETFA ARCN1 RBM10 HSPH1 POLR2B RCOR2 RPLP2 RPL23A PCMT1 UBAP2L CRKL CKMT1A TAF4 CNOT1 SRP54 PHF5A STRBP SRP68 FH MRPS23 DDX28 FSD1 PPT1 RPL7A SLC4A1AP RPS16 YTHDF2 UBE3A CIRBP NUP155 ZNF692 ACADVL DCTN6 HDAC2 GFM1 NUP93 AVEN CNN3 CCT2 GAP43 WAPL RBMX HSPBP1 ELOC RPL14 EDF1 NOSIP RPL18 AP2M1 ACO2 VPS16 GSTP1 POLR1C RUVBL2 DDX46 HSD17B10 NOP2 CCT5 NMT1 RPS5 NDUFS5 KAT8 CACYBP DYNC1H1 CALD1 TSLIG3B HNRNPH1 YWHAZ TCP1 RPS14 AIFM1 VARS1 ACOT7 PRPH RMDN1 TOP1 LRRFIP2 PPAT KIF5B EDC3 SNRPD3 PLOD1 RBM7 ZNF687 HNRNPUL1 SLAIN2 PRPSAP1 PSMG2 VPS29 COXFA4 PSMD2 RAD21 SMARCA5 CYCS PPP2R1A CCT6A PDIA3 ACAT1 DNM2 ABCF2 PPIL2 POLR2E DNAJB6 KLC2 DDX39B NPM1 RAVER1 RRP1B EIF3J GATAD2A SNW1 H1-0 NDUFS3 SMCHD1 RPL5 ADRM1 FHL2 LANCL1 CCT4 TBC1D5 KDM1A TFAP2A TBL3 PPA1 SRRM2 POLR3A HSPA1A SMC2 TRA2B PSME1 DCTN2 CCT7 AAR2 TOMM34 SLIRP VPS51 DNAJC8 AP2A1 VWA8 PSMD4 ELOB SPTBN1 U2AF1 MDN1 ISYNA1 RPL10A NAP1L1 RPS23 STAU1 EIF3M DNAJB1 HIP1 HNRNPR CSNK2B DHX15 RPS27L WAC FCF1 THOC7 CNOT9 NBN DDX17 RPL6 NOP16 CALU LIG3 CSNK2A2 CHAMP1 ENO2 CHTOP ELAVL3 BCAS2 MRPS12 GPS1 TUBB3 RPS26 CUL2 PSMC2 RPS11 MYH9 MRPS28 COPB1 RPL28 SNRNP40 SMARCD1 PRPF6 EBNA1BP2 ZFP91 MRPS25 U2SURP ENY2 PCNA SERBP1 CAPZA1 KHDRBS1 NSA2 RPL19 STMN1 UTP4 SRSF7 PRPF19 GIT2 IGBP1 RUVBL1 LRPPRC CAND1 MYCBP TRIP4 MYL12A SARS1 YWHAQ PRRC2A EIF2AK2 HADHB RPS7 SAMHD1 KPRP POLR3C SND1 MAPRE1 UTP15 NUP88 ATP5PD NUP153 SCML2 DDX41 RAB3GAP2 SNRPB2 HNRNPC UTP18 DYNC1LI1 RFC5 NOP10 MRPS35 NAGLU DSP CNOT2 HSPA4L PDK1 RPS29 SF3A3 RTRAF CMSS1 ZBED3 COPB2 GSK3B GAR1 OXSM WDR7 PDHB ASS1 AP3B1 RBMXL2 GNAS STRAP PNN NCBP1 HTRA2 IPO5 EZR TPM1 GLUD2 SEH1L ACAD9 HIC2 AFDN DNAJA1 H2BC4 INTS14 RPS13 MYO1B CSTF1 NDUFA9 P4HB HTATSF1 CSDE1 EPRS1 PDLIM5 SMC4 GTF2F1 PYCR2 VPS26A HSD17B4 SETSIP SRP14 PPM1G FBLL1 CBX8 RRP7A SLC25A6 ENAH PAXBP1 NOL11 TKT TACC2 PELO EEF2 FOCAD ACTR3 SART3 HNRNPCL3 EIF3K CPNE9 PNP RFC4 BUB3 NT5DC2 PDLIM7 CNP RBM34 SLC25A3 RSRC1 PHC2 TCF12 CSTA HPRT1 FUS HABP4 RCL1 NUMA1 PDS5A EEF1A2 PEBP1 PSMC4 RBM28 VAT1 CDK1 CAPZA2 CPSF7 ATP5F1A FUBP3 FKBP4 SUCLG1 SF3B6 DECR1 RPL36A MATR3 AURKB HSPA2 CFAP20 CTNND1 RPL36 HNRNPA0 ATP5PO ACIN1 TARS1 MRPL11 PSMB4 SEPTIN7 IGF2BP3 BAG2 SEPTIN3 RPS4Y2 ANAPC1 CSTF2T CDC73 PSMB7 HSP90AB1 SRSF5 EXOSC2 ZNF672 DPYSL2 NOMO1 RPL26 TPP2 FDFT1 USP39 RPL22 PRKDC HP1BP3 DDX50 CSNK1D DDA1 CRYBG3 SNRPG FARSB HSPA5 TRAP1 GFPT1 PSMB1 ZW10 ARF4 RPL31 CRBN SLC25A4 TXNL1 ILF2 TUBA1A SDHB ITIH3 LMNB2 GTF3C5 ACTL6A TBL1XR1 CPNE8 PTBP1 MARCKS SMARCC1 MRPL37 SRP9 ALKBH5 RPL27 PSMB5 YARS1 PSMA7 EIF4B TUFM RPL30 DDX49 KPNA2 PGD NUP98 BASP1 MRPL3 NOLC1 TSEN2 IWS1 IARS1 RRP9 PBDC1 PCNP KIF22 VPS50 RPS20 DPYSL5 MSH6 DOCK7 PSMC6 PRPF4 FAM162A PSMA3 PUF60 DYNC1I2 SUB1 RPS6 AARSD1 MDH1 DSG1 CHCHD3 CHCHD2 LRCH2 CTNNBL1 CDKN2AIP SF3B2 PAICS RCC2 TRMT6 CALR PHGDH RBM17 EMG1 PRPF8 DENND1A PAM16 FSCN1 ARHGEF7 XRCC4 CENPV PPP1CB SEPTIN8 CSNK1E RAD50 PDIA6 POLR2A PDS5B CAAP1 CCT3 ATXN2L MCMBP TXLNA SERPINH1 DEK NELFB PRPS2 POLR1F ERGIC1 RPS12 KHSRP CSTF3 TRIP13 MAP4 GSS SAPCD2 POLR3B TCP11L1 ACADM FBXO21 TLE3 TRUB2 RAB11A PAAF1 GPATCH4 TUBB1 ILF3 HNRNPL SFN EIF5A AFG2A PABPC1 RPS9 VCP NUP50 MBD3 LDHA SF3A1 MAP7D2 GTF3C4 WDR74 PNPT1 BUD31 TUBB6 MTHFD1L GRN SRFBP1 PYCR1 PPP1CC RPL27A S100A9 PSMA2 EIF3I SNRPA1 PSMA6 APEX1 WDR5 CDC23 MRRF EIF4E PAXX RPL18A EIF2S3 PSMA4 ABHD10 PRRC2C INTS13 SNRNP200 VASP PATZ1 HNRNPA2B1 ANAPC4 HDAC10 H4C1 FAU TUBB4A CCDC86 RPL23 RPL24 CAD PSMD13 TUBB2A CCDC59 H1-3 PPOX RPSA ELAVL1 STEEP1 PARK7 KARS1 MANF RPS27 DUT FBXW5 PSMB2 EIF3G POLR3D MRPS15 CAPRIN1 MAP1B SART1 TRIM29 DHX38 EIF2S2 SRPK1 SLC25A13 NBR1 RCC1 REXO4 MSI2 PRDX6 EIF4E2 EIF1B ESYT2 PSMD12 PIN4 ABCF1 CCT8 HNRNPH3 NDUFAF2 TMPO DHX35 PFKL LMNB1 PRDX4 PSMB6 SRSF9 CPSF1 RBM15 SHMT2 PSMD10 ERH IGF2BP1 EIF3CL CDC27 SF3A2 PFKM TRIM21 WBP11 LUC7L3 DARS2 ZWILCH EXOSC10 VIM SEPTIN2 DHX9 TSSC4 PSMD7 PSMD14 ASCC3 TIMM13 SRSF6 CHLSN SSR4 EXOC4 NHEJ1 FKBP3 CHD4 U2AF2 ATP1A1 TUBA1C SMC3 PPIB PLBD2 NOP53 RPS15 ARHGDIA GGH THOC1 PTPMT1 CSE1L WDR48 LDHB TPD52L2 TRIM28 JUP FNBP1L LRRFIP1 TUBA3C MYH10 COPA TFAM MCM4 ALDH1B1 SSRP1 XRCC6 POLR1A NUCLEOLIN DHX40 G3BP1 SMARCB1 UBE2NL GANAB METAP1 HNRNPD WTAP RPL12 CLTCL1 CKAP5 PRDX3 ADAR HSPD1 SMU1 GATAD2B DDX5 HNRNPAB RPS15A HNRNPA1 RFC3 C1QBP SF3B3 SNRPD1 MARS1 EFTUD2 PDIA4 PFN1 RBM8A WIZ PSMC3 ARPC4 TIMM50 H1-5 MRPS9 TFAP2B CLTC RPL38 PPP4C PARP1 SUPT16H VRK1 DIMT1 ACACA HNRNPF RPS25 PSMB3 PRAME CEBPZ BAIAP2 DDX19B FBL HSPA9 CAPZB PSMD1 ATP6V1A TPX2 ABCE1 NARS1 PLG RBM14 MSN SKIC8 SERF2 ALDOA NSRP1 HNRNPA1L2 MTPAP RPL10 TLE4 UCHL1 RPS28 ATP6V1B2 RPL15 NDUFA8 ASL ENO1 RACK1 NCOA5 HSPA6 CRIPT NAP1L4 IMPDH2 UCHL5 SF1 LONP2 TPI1 SSBP1 NIPSNAP1 ZC3HAV1 GPI EED PSMD5 UGGT2 HSP90AA1 NHP2 PRMT1 MRPL14 HCFC1 AP2A2 EEF1G HDAC6 NEDD1 DCTN4 DERPC RANBP1 YBX1 EIF4A1 SMARCD2 ZNF146 FRG1 SRSF3 RPS4X CNOT10 EIF6 SLC25A5 USP14 COPG1 DNAJC10 DDX23 EAPP MTA3 ACTN4 EXOSC7 TUBG1 MTHFD2 CMBL H3-7 NDUFA5 EIF2B3 CTPS1 WDR59 MORF4L1 RPL8 FLNA NCBP2AS2 TCOF1 RAF1 MAP7D1 ALDH16A1 MRPS27 HADHA KIF5C SNRPE CWC15 RPS3A FEN1 ACTR2 ACLY MRE11 MRTO4 DNAJC9 REPIN1 EIF3B EIF3A RBMXL1 RPS10 RPS18 KLC1 PGK1 MRPL43 EIF2A LMNA DDX39A CTSB RFC2 MTA2 SLC25A12 EIF4G2 SEPTIN6 AKIRIN2 MAB21L1 NASP PCBP2 SRP19 GADD45GIP1 PLRG1 PCMTD2 HSPA1L SMARCE1 ANAPC7 HSPB1 SMG9 DDX3X CCDC124 GTF2B HDGF DCLK1 HRNR SEPTIN9 AIMP2 CCDC134 EIF3H RBBP7 HMGN5 CAP1 AHCY ALKBH2 EIF2B2 RDX GLS POP4 MKI67 POLDIP2 HDAC1 POTEE MCM3 NUDC CFL1 NDUFS2 ARPC2 SEPTIN5 WDR82 EIF2B5 POLR1G RPS19BP1 HNRNPUL2 MYEF2 FHL3 YWHAG SNRNP70 VPS26B SKP1 PABPC4 PSMD8 WDR11 HDLBP RAE1 NAA50 SEPTIN11 UBTF THOC6 API5 DCX SALL4 EXOSC3 TARDBP RPS3 LCP1 NUP188 DDB1 COX4I1 PSMC5 NDUFA6 RPL9 ACTG1 GRWD1 SRP72 RNF2 SYNCRIP SMG8 GLYR1 PRDX2 H2AX DBH H1-10 GALC ERAL1 NOP56 PGAM5 RCN1 ALYREF MRPL16 TCEA3 ADNP PPIH WDR83 TLE5 UQCRC2 NUP214 COPZ1 PPIL4 XRN2 PSMD6 RTL1 RALY RPS24 AP1B1 SRSF4 ME2 EIF3L DAP3 RSL1D1 RNPS1 CSNK1A1 RPP30 SEC13 FUBP1 PSIP1 GLUD1 SAP30BP CWF19L1 SPTAN1 PHB2 MCRIP1 CLTA IPO9 NUDT21 DDX1 RPN1 CLPX MED15 PA2G4 SMC1A CHAF1B DHX30 HSP90B1 WDR43 RO60 ZCCHC17 SPAST DDX47 SNRPB INSM2 MTHFD1 PTMA RTCB LARS1 RPL21 HNRNPDL EIF3D RPL7L1 POP1 PRPSAP2 MDH2 NUP62 RP9 RBM4 COPE RARS1 ASCC2 RPL37A USP7 CD2BP2 HNRNPA3 COPG2 DCAF7 PSME3 PKM FLII SNU13 SRSF1 RBFOX2 RBM25 RPL32 CCNK UPF1 SF3B1 TUBGCP2 TFIP11 MRPL12 MIS18A ETF1 PRPF3 ZNF512 DCTN1 RPS17 NTPCR MIOS CBX3 AGO2 EEF1E1 RPLP0 PAK1IP1 EEF1B2 RANGAP1 MLF2 TUBA4A DNM1L MYL6 MRPL9 MAP2 PPA2 EIF2B4 SYN1 RPL13 LRRC59 UBR2 MRPS7 TRMT10C RPL3 POTEJ TUBB ACTR10 TCERG1 RPS2 PSMD11 NDUFAF4 DKC1 GNL3 EWSR1 GTF2F2 CKB RCN2 EML4 ECD ARGLU1 PRPF38B BRAP NME1 CNOT7 PHB1 PSMC1 SSB COLGALT1 GOT2 YARS2 PSME2

Column: 41467_2025_62099_MOESM5_ESM.xlsx-CC-885-Gene_Symbol
Genes (1239): CAPZB PUF60 SART1 MRPS12 LMNB1 MAP2 ABCF2 EEF1A2 HSPH1 TLE3 EIF2B3 PPP6C DNAJB4 PRKDC RBM39 RRP7A NSA2 SF3A3 SNRPB2 NCDN PSMD10 CPSF1 SMARCE1 RPL12 GSTP1 CHD4 COPB2 HNRNPM LANCL1 GPATCH4 SRP68 LDHB NOP2 HNRNPA2B1 DDX19B CAPZA1 RPF2 ACADM SF3B1 JUP TCOF1 RMDN1 ALDH18A1 ZNF146 SRRM2 SSR4 FARSB DHX38 AARSD1 MRPL14 RPL22 EIF2S2 PNPT1 DNM2 RPS24 HDAC2 SKP1 EIF4B DDX41 BANF1 DAP3 MTA1 PARP1 RPP38 SNRPD1 NUP188 PEBP1 NOP58 NDUFA8 HNRNPH1 DHX40 WDR5 IK VPS35 DDX46 YARS2 MAB21L1 RPL5 HSPA4L MYH10 GNAS RFC2 NPM1 CTSB HDAC6 AP2B1 NUP155 DNAJC3 FKBP3 CTNNA1 PCMT1 EDF1 STRAP EIF6 RPS15 PKM PSMB7 PSMD5 KDM1A PSIP1 API5 PCBP1 SARNP MYO1B NAGLU PCMTD2 PDIA6 KLC2 LIG3 GTF2B MCM6 ACACA HSD17B4 YWHAQ ZNF672 FBLL1 TTC5 RAF1 ERGIC1 POLR3C KPNA2 GFPT1 NOL11 PNN PDIA3 MSN PSMA6 AP1B1 PSMA5 ACLY PSME1 NBN DDX50 BCHE GSS CNOT7 STAG1 WBP11 WIZ PFDN6 MRPS9 MED15 MED20 EMG1 UCHL5 BCLAF1 MTPAP LRRFIP2 POLR1G TFAP2A SLC25A6 POLR3D EIF3B ASCC3 NOP10 HNRNPK KIF22 FHL2 SNW1 FYTTD1 STAG2 ELAVL1 PSMG2 RPS11 TSSC4 MDH2 CRIPT ETFA ARGLU1 HP1BP3 UBAP2L ELOB PPIH HSPBP1 RAE1 HRNR CSTF1 MCM7 METAP1 GATAD2A ATP5F1A POLR2E AURKB OXSM EIF4E PCNP BASP1 SDHB TRIM21 ZBED3 RUVBL2 MTHFD1 RCN2 RTCB GART CTNND1 PHF5A RPL35 SNRPA1 YTHDF2 ALDH1B1 DNAJB6 SMG9 NOL6 PLG LRPPRC SLC25A4 PDHA1 PSMD13 RPL34 TCF12 H2BC4 UPF1 CSNK1A1L SRP54 CHAMP1 HSP90AA1 MORF4L2 RPL15 PPP2R1A POLR1A DDX3X PRPF3 ACO2 GALC COPB1 CAD RPL14 TMA7 FLII SMARCD2 EIF1B ABHD10 AP2A1 AVEN EIF2AK2 INTS14 RPL27 SND1 GADD45GIP1 SART3 BUD31 PRPF8 EIF2B2 NUCLEOLIN ANAPC7 PRMT1 GTF3C5 RPS10 ZNF219 MRPS15 SUCLG1 SARS1 CALD1 DDB1 NLE1 PAAF1 CNP LARP4 NTPCR RRP9 TCP11L1 GTF2F2 SMARCD1 INSM2 EIF3A EDC3 EXOSC3 CSDE1 PSMB2 HSP90AB1 DNAJB1 XRCC5 PRRC2A RARS1 POLR1E TMPO RFC5 MRPS23 CCDC134 SRSF5 IGBP1 RALY CDKN2AIP RPS2 GLUD1 CSE1L FASN EED HDGF PABPC1 H2AZ2 ACAT1 EEF1G NUMA1 CCDC124 GLO1 SEPTIN3 IWS1 TUBB3 HABP4 CRYBG3 HNRNPH3 PRSS3 SF3B2 CMSS1 MAD2L1 RPS26 DCLK1 HSPA1L RBM15 RPL6 TBL3 RPL23 MRPL12 CNOT9 MRE11 RBM28 CHCHD3 NHEJ1 ABCE1 MCRIP1 PTPMT1 PFKP KLC1 PPA1 SMARCA5 FH RPL3 PPIG DYNC1LI1 PHB1 RPS18 PFDN2 GNL3 DDX39A TPD52L2 DPYSL5 RPS27L CFL1 EIF3F RPL38 FRG1 MCM5 NONO LMNA DCXR DCTN6 ALKBH5 DIMT1 LMNB2 CPSF7 PYM1 SLAIN2 CCT2 AP2A2 PSMD14 TPP2 RPS23 CCDC86 SRSF3 NUP98 GTF2I POLR2C RPS19BP1 PRAME EIF3M PPA2 DHX35 KHSRP ZNF512 H1-10 ELOC SEPTIN8 KLC4 STAU1 RPL7L1 USP14 TCAF1 RPS15A SMG8 ACAD9 PSMA1 NASP CS SEPTIN5 IPO5 SAPCD2 DNAJC9 HNRNPA0 CAP1 ACTR3 TARS1 SKIC2 EIF2S1 CNOT1 TUBGCP2 TRUB2 CLPB PPOX DHX30 RPL18A PFKM RPL17 VAT1 U2SURP RPS3A SAMHD1 PSMA3 STIP1 GRWD1 SNRPA SLC25A12 YBX1 FXR1 VWA8 FKBP4 CPNE8 ARPC2 MDK EIF3CL NDUFS5 EFTUD2 HNRNPDL FAU XRCC4 MRPS25 SKIC8 TOMM34 EEF1D TUBG1 MIS18A MRPL16 CCDC59 SFN MRPS28 GFM1 DARS1 ATP5PO FCF1 HNRNPU COG4 RPSA H1-0 RPS4Y2 HSPA2 CTNNBL1 RNF2 DDX6 CPNE9 RBFOX2 GLUL SNRNP70 MTHFD2 DDX39B SLC25A5 NOMO1 PRDX6 HSD17B10 INA CNN3 UBE3A FSCN1 RFC3 AHCY MATR3 RAB3GAP2 FUS HNRNPL GLS UCHL1 RPLP2 YARS1 RPL32 CDC23 AIMP1 COPE CSTF2T SSB RO60 RBM22 YWHAG TRMT10C NUP153 MSI2 CD2BP2 SNU13 CCT6A WDR83 MAP4K5 NCOA5 POLR1F POLR2B TPI1 ARRB2 P4HB EIF3H WAPL POLDIP2 PYCR2 MYBBP1A MKI67 IPO9 TCERG1 CLPX MIOS PSMD1 EIF3D NSRP1 RPS14 DDX28 PRPSAP2 ALYREF HK2 MCM3 NARS1 PFN1 FHL3 RDX GPS1 PSMD6 PDK1 RCL1 MRPS35 MRRF ZCCHC17 TUBA3C CSNK1E HNRNPA3 SRFBP1 ZRANB2 RCC1 EIF2B1 FOCAD SF3A1 SRSF6 SMC4 RPS8 U2AF1 NUP62 PRDX2 SRP9 PDHB RPL18 KPNB1 CHCHD2 TUBB CORO1C PTBP1 HIP1 ERH RAB11A VPS50 RBM7 RPL36A ALB NUP88 PSMC2 CSNK1D RBM10 NAA50 ATIC AFDN HADHA MRPS27 FLNC CRKL KDM4C THRAP3 PPP1CA HNRNPUL2 C1orf35 POLR3E ACTR1A ETF1 GSPT1 SNRPD2 CEBPZ RTL1 RAB7A RPS27 TSLIG3B ATP6V1B2 TACC2 SNRNP200 CCNK SPAST RPL19 G3BP1 RPL35A NHP2 EBNA1BP2 MAP7D2 NDUFA5 PHGDH SRPK1 DARS2 PSMB6 PPAT POLR2H SRP19 ARCN1 HSP90B1 PAK1IP1 RUVBL1 NBR1 NEDD1 NOP56 NOP53 ATP5F1C TUBB6 VPS16 NUDC H1-3 TSEN2 VPS29 TUBA1C SPTBN1 CSNK2B PSMA2 PSME3 AZI2 EWSR1 PPP1CB FMC1 PAXX CBX8 THOC7 VIM RPS3 LARS1 NDUFAF3 FNBP1L HSPA8 SELENOH WDR7 RBBP4 NOP16 CDC73 PABPC4 ASL TIMM50 PIN4 FSD1 SNRPG GAP43 DDX23 ENO1 NUP50 RBM17 GGH ENAH TUBA1A CAAP1 CDK1 PSMC5 HNRNPF DNAJA3 LRRFIP1 HDLBP HNRNPCL3 MRPL9 TSLIG3A RPL31 TOP1 RBMX H3-7 SMCHD1 RFC4 FUBP1 TCP1 RPL13 POP1 DDA1 ACTL6A HCFC1 SNRPB IDH2 GTF3C4 NDUFS2 RAD21 RPL23A RAN CSNK2A3 UMPS GPHN PSME4 MCMBP TUBA4A RRS1 PCNA CAPRIN1 HSPA1A SMARCC1 TUBB2A EIF4A3 HDAC1 ACTR10 AP3B1 EIF3G MCM4 SALL4 VRK1 HMGN5 HNRNPA1L2 PSMC4 TFIP11 PSME2 PNP RPL24 PRPF6 EXOSC7 PAF1 STMN1 MYL6 ISYNA1 RPS6 PSMB3 VASP CTU1 CNDP2 DNAJC10 DDX21 VARS1 NME1 GLUD2 RACK1 AFG2A SUB1 PDLIM5 GCN1 AGO2 RPL28 DENND1A RPL30 DCX EIF4A1 IGF2BP1 PPIL2 PLOD1 CDC5L DYNC1H1 MRPS31 YWHAZ PRPS2 ATP5F1B TBC1D5 ABCF1 PAM16 HSPB1 EXOSC10 CMBL HADHB GPI PSMA4 WDR59 RPS5 C3 MCTS1 TRIP4 EIF3L TRMT6 HSPA4 POLR3B ZNF207 DIS3 RPS12 AP2M1 MRTO4 PA2G4 TXNL1 PARK7 DBH RBM14 SLC25A3 SYN1 DLST ATP1A1 EEF1B2 PPM1G AIFM1 WDR11 MRPL37 BAG2 RBM8A PSMC3 PSMD11 MTA3 TFAP2B HNRNPR PRMT5 MYH9 SACK1G WDR82 EIF2B5 EEF2 RNPS1 WDR43 ATXN2L MAP7D1 RPS4X DSP AP3M1 ATP5PD TRIM29 HTRA2 WAC DECR1 AKIRIN2 TUFM ANAPC4 NOLC1 DKC1 TUBB1 MYCBP PDLIM7 PSMB5 GNE SAP30BP CCT5 RPL8 HSPA5 THOC3 GSPT2 SMU1 THOC6 USP39 PSMD12 MORF4L1 ILF3 AIMP2 SRSF4 UTP18 RPS29 USP7 TBK1 EIF3E SCML2 SETSIP PNO1 PRPSAP1 SAP18 CUL2 DPYSL2 TRAP1 MCM2 PRDX4 INTS13 NUP214 SEPTIN11 PAXBP1 RPP30 DDX47 PRPS1 COPA KIF5C PDS5B RAVER1 FBXW5 UTP4 CNOT2 PSPC1 HNRNPUL1 HSPD1 VCP MARCKS WDR74 SMC1A MYL6B RTRAF DSC1 RANGAP1 CAPZA2 PSMD3 MDN1 PRPF4 CRBN RPL27A RBMXL1 PYCR1 SRRT RBM34 RPL7A RPS7 REXO4 RPL21 RPS25 TFAM CACYBP PRDX3 PSMD8 PAICS CHLSN NUDT21 YWHAE DEK RCN1 DNM1L HSPA9 LCP1 FBXO21 SEPTIN6 RBMXL2 NCBP2AS2 EXOSC2 GAR1 SEPTIN2 PGAM1 IMPDH2 GRN VPS26B RSL1D1 SEPTIN9 H4C1 U2AF2 ELAVL3 ACTG1 RPL9 MTREX RSRC1 CLTC PGAM5 DCTN1 KNOP1 GTF2F1 ADRM1 RAD50 KHDRBS1 PSMB4 CHTOP PPT1 CTPS1 VPS26A GIT1 PDS5A ACIN1 ESYT2 ACTR2 RBBP7 CDC27 CALU FARSA TRA2B CNOT10 NDUFAF2 PLRG1 LRRC59 FLNA SRSF1 MTHFD1L CLTCL1 C1QBP ELAVL2 HSD17B8 PLBD2 DNAJA1 SRSF9 MRPS7 RPL7 IGF2BP3 RPS19 POLR3A SMARCC2 EIF2B4 ERAL1 WDR77 LUC7L3 ARPC4 H2AX RPLP0 KIF5B CWC15 DDX49 LONP2 POLDIP3 SRSF7 MTA2 TBL1XR1 SEPTIN7 RAB3GAP1 KARS1 TIMM13 MARS1 PCBP2 DCTN2 ARHGEF6 PLD3 TCEA3 CKAP5 RPL10A ACOT7 ARHGEF7 CWF19L1 RBM25 ARHGDIA MANF KPNA6 TLE4 RPS16 COPZ1 PPIB NSF CSNK1A1 FBL DDX5 GOT2 ANAPC1 PSMD2 ATP6V1A EZR ALDH7A1 CIRBP CSTF3 SNRNP40 COPG2 UBR1 SUGP1 MSH6 SNX27 MAPRE1 BUB3 BCAS2 ALKBH2 BAIAP2 NAP1L1 MAP1B TXLNA SEH1L UTP15 PSMB1 DNAJC8 EIF2A SFPQ MBD3 ILF2 AAR2 ASCC2 COLGALT1 SLC4A1AP XRN2 DDX17 EIF3J HNRNPD IARS1 NDUFA9 G3BP2 PRRC2C MRPL3 LDHA SMC3 FECH STEEP1 DERPC NDUFS3 TRIM28 SF3B3 ZWILCH TRIP13 EIF4E2 POTEJ PRPF38B NT5DC2 RP9 NDUFA6 TUBB4A ADNP CAND1 QARS1 ECD MRPL19 CCT3 COPG1 SLIRP EIF4G2 CCT7 ADAR DYNC1I2 XRCC6 STRBP RPL36 CCT4 RPL10 EIF4G1 EEF1E1 PPIL4 SF3A2 GLYR1 SUPT16H SMARCB1 CCT8 CBX3 RPS9 SSBP1 CFAP20 PPP4C RCC2 HMGB2 GAPDH POP4 DSG1 RPS28 SHMT2 EIF2S3 NAP1L4 RPL37A RPL11 RPS20 HDAC10 UGGT2 FEN1 PSMD7 TARDBP SRP14 SSRP1 SERBP1 NCBP1 TAF4 SNRPE POLR1C SERPINH1 SPTAN1 TPX2 SMC2 GANAB HNRNPA1 BRAP SF3B6 POTEE ZW10 EXOC4 MLF2 MYEF2 PSMA7 SEC13 GIT2 SF1 UBTF REPIN1 RPL4 GSK3B EML4 HNRNPC NELFB MRPL43 HSPA6 CYCS H1-5 EIF3K ALDH16A1 RCOR2 EAPP APEX1 SYNCRIP PSMC6 WTAP RPS17 PFKL DHX9 EPRS1 CKMT1A ARF4 PRPH ENY2 PSMC1 FUBP3 PELO SERF2 MAP4 SRP72 PRPF19 SKIC3 NOSIP ME2 MAGED2 RBM4 HPRT1 FDFT1 GATAD2B RPN1 PHC2 RPL26 WDR48 HBS1L ALDOA NIPSNAP1 COX4I1 PDE4C HTATSF1 ITIH3 PGK1 DDX1 FAM162A CHAF1B CLTA DRG1 PHB2 SASS6 UQCRC2 VPS51 LRCH2 TLE5 DHX15 COXFA4 PSMD4 PATZ1 KAT8 DOCK7 THOC1 PBDC1 NUP93 CALM2 EIF3I HNRNPAB CSTA ASS1 DNAJA2 POLR2A TFB2M NMT1 DCAF7 CENPV UBR2 MRPL11 SNRPD3 CALR CHERP PPP1CC CKB SLC25A13 ACTN4 ACADVL ZC3HAV1 DCTN4 MYL12A NDUFAF4 CSNK2A2 ASCC1 RPS13 RRP1B

Column: 41467_2025_62099_MOESM5_ESM.xlsx-CC-92480-Gene_Symbol
Genes (1274): WDR91 CSNK2A2 SF3A3 SSB ASCC1 TPP2 CPNE8 PTBP1 LIG3 TFIP11 H3-7 PPHLN1 STRAP EIF3F TCOF1 ACTL6A NDUFAF4 RAB11A MRPL12 CCT5 STAG1 ARHGDIA GSS ELAVL1 DNAJC10 STAG2 MCM5 RPL30 ALDH1B1 EIF4A1 MYH10 CLPB H4C1 GDI1 ITIH3 ERP29 HNRNPH3 HSP90B1 ARCN1 H1-5 DCTN6 IARS1 ACTR2 EMG1 RPL10A KHDRBS1 SMARCB1 TUBB6 LMNB2 BUD31 TRMT10C DSP YTHDF2 DERPC RPS20 RPL22 TARS1 STMN1 RPS5 PPOX YWHAQ MTA2 METAP1 CPSF7 CAPRIN1 AGO2 HNRNPA1 TMEM33 RPL34 EIF4G1 CHTOP POLR1A PSMD11 UGGT2 TCP1 KHSRP TRIP4 EIF4E PRPF3 CSE1L SNRNP40 AFG2A GTF2I PCMTD2 MCM4 CFL1 SPAST SF3A2 PDLIM5 SEPTIN2 NHEJ1 RPL26 KIF22 UBE2NL PFN1 CRBN MYL12A CHERP BSG SHMT2 POLDIP2 SUCLG1 SMC3 PRPS2 AVEN FARSB KAT8 PRPF4 CDKN2AIP FMC1 TUBA3C NCOA5 CCDC59 GPHN SETSIP MCM2 NDUFA8 MAP2 NBN DNAJC8 TUBA1C POLDIP3 SLC25A5 DNAJB1 MED15 LMNB1 U2SURP RO60 PUF60 HSPA1A LLPH FASN PSMD6 PRPH HCFC1 MRTO4 SF1 DERA MRE11 GLUL AP2M1 PSMD13 RBM15 EEF1G MDH1 PCMTD1 DDX21 HK2 RPS27 HSPB1 SEPTIN11 PRMT5 CSNK1D GIT1 GSTP1 ACO2 AP3B1 S100A9 ARGLU1 ATP5F1A POLR1C POLR2A H2AX KPNA6 ACADVL SFPQ SRSF7 SDHB XRCC4 CRIPT WAPL RANBP1 SF3A1 RBPJ PLG FBLL1 CSNK2A3 PPIL3 PRRC2A HIP1 CD2BP2 CTSB PSMB4 SEPTIN6 PARK7 PLOD1 RNPS1 PFKP AP2B1 ABHD10 ELOC CRYBG3 MTPAP EIF2B2 INTS14 PRPF6 RALY COPB1 SNU13 PSME1 DHX9 EIF3K ACTG1 PGAM1 EML4 RPL31 ARRB2 RBM39 CS CLTCL1 RFC2 VAT1 DCTN2 RPS4X CBX3 CALD1 MATR3 DDX28 GTF3C5 VASP EIF1B RPS14 DCLK1 ELOB PLD3 RCN1 CAPZA2 CACYBP DIMT1 EWSR1 SFN ADAR COG4 SMG9 ALDH16A1 MAP4 NME1 HDGF PCBP2 MRPS12 DYNC1LI1 ERGIC1 MRPL3 NOP2 RBM28 HNRNPCL3 CNDP2 SCML2 PRDX4 MDN1 HSPA1L PRPF19 MRPL19 PABPC4 PRRC2C WBP11 CHCHD2 CENPV EIF5A SAMHD1 AP2A2 CMBL SSBP1 PGAM5 GFPT1 CCDC86 IGBP1 PRMT1 RPL12 KPNA2 GANAB CLTA SLIRP PSMG2 PSMA6 ILF2 MTREX PYM1 TXNL1 CNOT9 ANAPC4 RPL21 CAP1 MAD2L1 MYEF2 GART INSM2 RBM8A RPL18 CMSS1 SPTBN1 RPL13 TIMM13 NOP56 MOGS TPM1 MRPL37 HADHB RBBP7 CEBPZ PDK1 TPD52L2 POTEJ RPS7 WDR82 DDC HNRNPM DNAJC9 RFC3 GLO1 PHC2 PSME3 DENND1A EXOSC1 API5 KARS1 ZCCHC17 MRPS25 XRCC5 PEBP1 NOL6 KPNB1 NXF1 SEC13 HNRNPH1 MCMBP PPT1 RBMXL2 SAPCD2 SRSF1 NDUFS3 PHB1 VPS16 PSMA2 RPL7A DPYSL2 APEX1 ZRANB2 FUBP3 ADNP GFM1 PYCR1 UBTF GSK3B SMC2 FKBP4 PPP1CC UBR2 PSMC3 RTRAF AP3M1 ERH EIF3CL WDR48 DNAJC3 H1-3 PSIP1 DDB1 YWHAZ MAPRE1 GCN1 PA2G4 EEF1A2 ATP6V1A SMARCD1 HSPA8 CSNK2B DDX46 IDH2 EIF3E SYN1 MTHFD2 SNRPB2 UCHL5 SART3 NSF PAM16 BANF1 VPS26B DBH HNRNPA0 CCT8 DDX3X PSMD5 THOC6 RAD21 THRAP3 COX4I1 VPS51 NUP50 NAP1L1 TRIM28 PRPF8 EIF4E2 HSP90AA1 THOC7 DDX6 ACTR1A HMGN5 ARHGEF6 HSPA6 PDS5B COXFA4 RPS15A C3 TUBG1 ABCE1 STAU1 NOP10 DECR1 GPI MTHFD1L HDLBP NCKAP1 NDUFA5 LARP4 PSMB5 PSMC5 HNRNPC CALM2 DPYSL5 IK RPL37A H1-0 ACTR3 PSPC1 EXOSC10 RPS17 PDLIM7 RFC4 RPL24 CSNK1E GDI2 RPL6 RPS26 SPTAN1 SNRPA1 LARS1 RPL35A SNRPA AKIRIN2 DHX40 RPL7L1 LIMA1 GLUD2 ACLY WTAP TFAP2B POLR2E POLR3B GAP43 EIF2S1 SRP9 TUFM CAD RPS23 SLC25A13 TFB2M MAOA RPL23A PSME2 PCMT1 KIF5B CAAP1 CCT3 PNN PRPS1 AURKB CCNK RAN HNRNPR AARSD1 FSCN1 SEPTIN3 PFKM TRMT6 GADD45GIP1 NUP188 CHAMP1 RBM17 YBX1 H2BC4 RPL9 SEPTIN5 YWHAB CDC27 PGD YWHAG RPS19 CDC73 PARP1 HNRNPD MED20 RARS1 ZW10 HP1BP3 SLC25A4 CPNE9 MARCKS RPP30 ATIC RSL1D1 PSMD14 GTF2F2 GGH DIS3 PSMC6 LDHA DNAJC7 ARHGEF7 UMPS CCT2 CHCHD3 RPS3 WDR7 RPS24 RPS11 PPIH MCM3 SNRPE HNRNPAB H1-10 HNRNPA2B1 PRAME CKAP5 SLC25A12 FCF1 SSR4 KLC2 ZWILCH RPL17 SKIC3 TLE4 TOMM34 SERBP1 MSH6 NT5DC2 VPS35 AIMP2 SMU1 TOMM70 HABP4 INTS13 MAGED2 TACC2 SRSF6 ILF3 WDR83 RCOR2 NBR1 DLST CNOT2 MIOS RPS16 ZNF512 COPE PRDX3 RPL7 MTHFD1 HSPA4L RPS27L MRPS15 ELAVL2 FHL3 TSEN2 PWP1 PPP4C MYO1B CHAF1B RAB3GAP1 PAXX MRPS28 PPP1CB NAGLU EIF3A DDX50 AIMP1 RPL27 VWA8 ZC3HAV1 RRP1B RPL38 PFDN2 GRWD1 PSMD1 RP9 DDX19B TBL3 RBBP4 CNOT1 COPG1 NOLC1 ASL SRSF5 HNRNPU FH PSMA5 SMC4 SMG8 ABCF1 C1orf35 CDC23 RPS9 NOP58 DNAJA3 ARPC4 PSMD8 POP4 CLPX NAP1L4 CKB FAM162A PCNA HSPA4 NHP2 DDX39B MLF2 CTNND1 DDX47 TTC5 CSTF3 RAVER1 BASP1 NASP CTNNA1 IFIT5 RFC5 NDUFB10 RCC1 SMC1A SMARCD2 RBMXL1 RPS28 ALDOA NAA50 GTF2F1 RUVBL1 KLC4 DDX41 RPL27A PKM ACAD9 PPA2 HPRT1 EIF2A PSMD7 RPS29 NUP153 ACADM FYTTD1 EIF2S3 AP2A1 WDR5 PLOD3 SNRPD2 MRPS23 TKT CKMT1A NOP53 DHX38 DOCK7 PSMD2 CALU RAE1 RCL1 SRRT CHD4 PSMA7 VPS26A HSD17B4 SRRM2 TSSC4 FLII RTL1 RPL35 TLE5 SEPTIN8 LUC7L3 PDIA6 RBFOX2 GNAS RANGAP1 RBM14 POLR3A MRPS27 PRSS3 MRPL9 WDR77 UBE3A MSI2 STRBP EXOSC3 DSG1 HMGB2 ALKBH5 GNL3 ATXN2L BCAS2 PDIA4 MRPS9 PHB2 SNRPG USP14 CLTC EIF2B4 NOP16 MCRIP1 LCP1 RBM25 SART1 UBR1 SF3B3 MORF4L2 TSLIG3B PSMB7 PIN4 PNPT1 PSMA4 VPS29 CNN3 POLR1G MYBBP1A SMCHD1 RBM7 DDX17 MCM6 PHGDH PSMC4 SNRPB REPIN1 CSTF1 UPF1 DNAJA1 DRG1 CBX8 NOSIP TARDBP PTPMT1 HNRNPA1L2 PDK3 ADRM1 CCT7 TUBB2A IGF2BP1 NCDN CPSF1 GTF2B PAK1IP1 EZR DYNC1I2 PELO NELFB RPL36A SAP18 PPA1 FLNA WDR43 STEEP1 IGF2BP3 CAPZB HSPA5 ALDH7A1 GATAD2B ERAL1 TCEA3 FRG1 LRRFIP2 RPS4Y2 RCC2 CSNK1A1 FXR1 GLS EIF3M ANAPC1 NUP93 HADHA TUBA1A TMPO SND1 TRUB2 XPO1 SLC25A3 EIF4B NUP155 GOT2 PRPF38B RPL14 NDUFA6 RPS15 EFTUD2 CSTA RPL5 GAPDH SKIC2 TPX2 PPIL2 TXNRD1 FUBP1 TRA2B RPS12 TBC1D5 CTU1 AAR2 POLR2H ENAH MARS1 PFKL EEF1D MCM7 MRPS35 C1QBP ACOT7 TUBB G3BP2 DEK ALKBH2 RAB3GAP2 PPP2R1A OXSM POLR1B NOL11 PRKDC HDAC2 RPS3A GTF3C4 SERPINH1 PPIB NUP214 SRP14 INA DDX5 WIZ RAB7A ARF4 ALDH3A2 LONP2 RBM34 NLE1 SAP30BP ATP6V1B2 FABP5 EEF1E1 POLR3E PAICS FBXO21 TUBA4A RPL11 BRAP RPS25 DNM2 RPL36 PPIL4 CIRBP ZNF146 EEF1B2 RPL19 DDX1 SUB1 NMT1 XRN2 HSPH1 HSPBP1 RPL15 MACROH2A1 BAG2 KDM4C ATP5PD MTA3 RPLP2 WDR59 CCT4 PRDX6 TUBGCP2 CTPS1 IPO5 FSD1 ACTN4 SLC4A1AP LRRC59 MRPS7 TFAM MRPL14 CUL2 WDR11 SUPT16H ZNF672 PSMD3 PPIG NDUFAF2 ESYT2 GAR1 VARS1 RAD50 NUMA1 EIF3I EEF2 PPP1CA P4HB PCBP1 TRIP13 GPATCH4 EIF2B3 WDR74 SARS1 DHX15 SSRP1 ALYREF DHX35 UBAP2L CSTF2T CWC15 EDC3 DARS1 RPS18 FNBP1L RRP7A CSDE1 UTP15 DCTN4 PAXBP1 GIT2 MAP4K5 PDE4C THOC1 RPS2 NUDT21 LRRFIP1 TCF12 ATP5PO NPM1 MANF RBM4 JUP G3BP1 MCTS1 ELAVL3 UCHL1 TRAP1 EXOC4 ACP1 COLGALT1 VPS50 ATP1A1 RPS8 SEPTIN7 HDAC1 TRIM21 SLC25A6 CNP EIF3H DNAJA2 FLNC MYH9 NUP98 GRN GPS1 POLR2B KNOP1 MAB21L1 MDH2 CNOT7 PPAT HNRNPL VIM FBL SF3B6 ABCF2 FUS RBM10 GALC TRIM29 SRP54 BCLAF1 RBMX RPSA GNB2 PBDC1 COPZ1 PSMA1 RPL23 RRP9 TFAP2A MRPL43 MAP1B CAPZA1 GLUD1 FEN1 ZNF219 CDC5L FBXW5 SEPTIN9 ENY2 MRPS31 HTATSF1 RTCB COPB2 DKC1 SKIC8 EIF2B1 PAAF1 DDX23 SEH1L USP39 KIF5C MRRF NUCLEOLIN TAF4 PSMD4 MAP7D1 AFDN PABPC1 FARSA MRPS16 IPO9 SRSF4 SRP19 LRPPRC SRFBP1 NDUFS2 POLR3C ATP5F1C BCAT1 GATAD2A ATP5F1B RPN1 TLE3 SMARCC2 TSLIG3A CCT6A NONO ALDH18A1 PSMB3 U2AF1 UQCRC2 EIF2B5 SRSF9 DNAJB6 AHCY PYCR2 GNE DYNC1H1 HNRNPUL1 MTA1 CALR NSA2 SRP68 ACAT1 MAP7D2 RPL32 NUDC CDK1 RPL3 SNX27 DCTN1 ATXN2 TCERG1 CRKL WAC CYCS RPL18A NDUFA9 ETFA DAP3 HNRNPF DARS2 GLYR1 YWHAE NOMO1 ISYNA1 ANAPC7 PATZ1 RPF2 ACIN1 ACACA MRPL11 MDK RUVBL2 TIMM50 PSMB2 RSRC1 PSMA3 PSMD12 PSMB6 DDX39A TUBB3 CCDC134 EIF4G2 NSRP1 PRDX2 HNRNPK POLR2C KLC1 NARS1 RPL3L PLBD2 SRSF3 EIF3L FKBP3 MRPL16 SYNCRIP CCDC124 ASCC3 MBD3 EXOSC2 VCP FOCAD RPS6 MIS18A ASCC2 LRCH2 TPI1 PDS5A ECD ALB FECH RPAP3 MYCBP CFAP20 HNRNPH2 TBL1XR1 EIF2S2 LMNA HDAC6 RCN2 EAPP PPM1G USP7 EDF1 PDHA1 RNF2 KDM1A PPP6C DDX49 CORO1C CHLSN EPRS1 HNRNPDL AIFM1 COPA TCP11L1 SNRNP200 IMPDH2 H2AZ2 RPL28 NIPSNAP1 EIF3J BUB3 STIP1 CTNNBL1 EIF3B LDHB ENO1 RPL10 SRPK1 MYL6B COPG2 HRNR TUBB4A SUGP1 EBNA1BP2 POP1 TOP1 SMARCC1 YARS2 SF3B1 PSMC1 RPL4 PNP PLRG1 PSME4 PDIA3 ETFRF1 PHF5A EIF4A3 POLR3D SNRNP70 FAU HSD17B10 SNRPD3 ETF1 ME2 VRK1 XRCC6 PSMD10 NEDD1 HSPA9 ZNF207 PSMB1 DCXR ACTR10 DDA1 RAF1 EIF3G NDUFAF3 NCBP2AS2 MSN RPS10 CAND1 SF3B2 CWF19L1 FHL2 RPL8 EIF6 RPLP0 RPP38 POLR1F SRP72 MORF4L1 PRPSAP2 TUBB1 AP1B1 MYL6 HNRNPUL2 THOC3 MKI67 RACK1 PSMC2 SLAIN2 PNO1 NTPCR BCHE IWS1 EED DLAT SERF2 HDAC10 EIF2AK2 RBM22 NUP62 SMARCA5 PRPSAP1 FDFT1 BAIAP2 POLR1E QARS1 RPS19BP1 SNRPD1 ARPC2 CNOT10 U2AF2 RDX HSPD1 UTP4 SAP30 HSPA2 HNRNPA3 POTEE DCAF7 EXOSC7 PDHB NCBP1 PCNP PAF1 SKP1 RRS1 LANCL1 TXLNA SNW1 EIF3D UTP18 PGK1 SMARCE1 YARS1 HTRA2 NDUFS5 REXO4 NUP88 DCX HSP90AB1 RMDN1 RPS13 DHX30 TRMT112 DNM1L
